Gene lists read by software from the paper's tables and supplementary files (Rummagene). Names were converted to human gene symbols, whatever the organism studied; row order is not kept.

Genes (23): AFF3, AMT, ARFGEF2, BCL11A, CLN3, DPYD, ERCC8, FOXP1, GMPPB, KANSL1, KCNH1, KMT2D, LARGE1, MEF2C, MTRFR, NFIX, PDE4D, SHANK3, ST3GAL3, SUOX, TCF4, THRB, UBA7
Column: v1.xml-Table_1-GENE

Paper: PMC5789458
